Paper: PMC8300536
Source: Rummagene, which extracts columns of genes from supplementary tables. Genes are given as human symbols even where the study used another organism, and not in the table's order.

Column: peerj-09-11820-s009.xlsx-Sheet_1-gene
Caption: patients and normal controls. Then, we further verified the differences in GSE63270 (Fig. 1B, **Supplemental Data 3**)  Genes differentially expressed between AML patients and normal controls in GSE63270.All genes were screened with the difference considered significant if adjusted p-value < 0.05 and |logFC| ＞ 0  Click here for additional data file
Genes (130): IL12RB2, TNFRSF19, IL11RA, IFNA4, CXCR1, TNFRSF1B, IL13RA1, IL37, TNFRSF10C, IL18BP, ENC1, IL2RG, ILF2, IL26, IL2RB, IL12B, CSF1, IL6R, IL17RB, IFNE, CCL18, TGFBRAP1, TNFRSF11A, CXCL12, IL4I1, CX3CL1, BMP2K, CXCL8, IL25, IL6, IL33, TNFSF10, TIPE2, CCL11, IL2RA, CCL28, TNFRSF10A, BMP10, BMP7, TNFSF9, TNFRSF10B, IL1RAPL1, BMPER, BMP3, HACL2, IL9, IL15RA, CCL1, CCL4, ILF3, CCR5, IL4R, CSF2RA, IL1R2, BMPR2, CCR6, CCL16, TNFRSF21, TGFB1, CNOT6, TIPE3, IFNA7, IFNA2, TNFSF18, IL1RN, CXCL16, CCRL2, IFNGR2, IFNGR1, ACKR2, TNFRSF1A, IL36R, TNFAIP2, ACKR4, CXCR2, IFNA1, IL21R, CXCR4, IL10RB, CX3CR1, IL17D, IL3RA, IL20, TGFBR2, TGFB2, BMPR1B, IL13, TIMP1, CSF1R, IL36B, IFNK, IFNA16, CCR1, TNFRSF4, TNFSF13, IL17A, TNFRSF12A, EPOR, CCR4, IL10RA, IL12RB1, IL17C, TGFA, IL7, IL22, IL17RC, IFNA14, IL2, TNF, IFNA10, IL36G, IL17F, BMP1, IFNLR1, IFNA5, TNFSF14, TGFB3, TNFRSF18, TNFRSF25, TNFRSF8, ILK, IFNAR1, IL20RA, IL3, EPX, BMP8A, IL1RAP, CCL5, IFNA17, IL18RAP

Column: peerj-09-11820-s008.xlsx-Sheet_1-gene
Caption: in AML patients and normal controls utilizing GSE30029, and all genes were screened in **Supplemental Data 2**  Genes differently expressed between AML patients and normal controls in GSE30029.All genes were screened with the difference considered significant if adjusted p-value < 0.05 and |logFC| ＞ 0  Click here for additional data file
Genes (66): TNFRSF10B, TNFAIP3, TGFBI, CCL2, ILF2, CCL21, BMP8B, TNFRSF10A, IL2RG, IL16, IL18RAP, IL13RA1, TGFBRAP1, TNFAIP8, CCL15, IL18BP, TNFSF14, CXCL12, CSF3R, TGFA, CCL13, IL10, TNFSF8, IL18, CCL3L3, IL27RA, IL2RA, IL33, CXCL5, TNFSF9, TIPE1, BMP4, IL4, IL3RA, NOCT, CSF2RB, CCR3, IL17RD, CXCL9, BMP1, CXCL2, CCR7, IL1RAP, CCR6, IL17D, IL6ST, TNFAIP1, TNFRSF4, EPOR, CCL3, CCL5, IL11RA, IL12RB1, TNFRSF19, CCL8, CCL3L1, TNFSF15, CXCR3, IL37, CSF2RA, ILF3, IL12B, IL12A, TNFSF11, TNFRSF25, CXCL8

Column: peerj-09-11820-s012.xlsx-Sheet_1-gene
Caption: between high and low CXCL12 expressers (|log FC| > 1.5, adjusted p-value < 0.05, **Supplemental Data 6**)  Genes differentially expressed between high and low CXCL12 expressers in GO analysis  Click here for additional data file
Genes (787): SPATA31E1, HOXC10, GPRC5A, DPT, EPS8L3, WSCD2, FOXC2, KCNK12, PRKG2, SYCE1, ITGBL1, HOXC8, CX3CL1, PODN, CGA, CADPS2, KCNA7, FSTL1, BARX2, RGS5, IGSF21, TENT5D, GABRA1, SOD3, TMEM132C, ANGPTL2, CDH11, TMEM233, DPEP3, OLFM3, CCL19, VSTM4, MYBPC2, CYP26B1, TMPRSS11F, NDST4, SLC19A3, IGF1, DGKI, FBXL7, OSBP2, FLT1, LAMA4, IL13RA2, C2CD4C, GRHL3, DKK1, KDR, DUSP21, COL20A1, LIFR, PROX1, EDN3, TLCD4, CXCL12, MMP7, PGAP4, C6, PTGIS, NKAIN4, SYT4, SOX1, COL8A1, PKNOX2, SPTB, DBX2, FMO2, RNF133, GPR158, EBF3, ADAM33, HTRA4, TCF23, KCND2, AHSP, NPHS2, FOXI2, BTNL9, FOXQ1, CPA5, ST6GALNAC5, IRX6, RBMY1J, RND3, AGTR1, ONECUT3, EVA1A, DNASE1L3, PIWIL1, PAQR9, SPMIP7, PTGFR, TNK1, STOML3, RHOJ, ID4, PCSK2, FAM47E, EN1, GUCY1A2, SNAI2, LINGO1, TF, FOXF2, EPB42, TLL2, C19orf33, HOXD9, PRRX1, KCNE4, KCNH6, HOXC6, AOX1, CD177, ACSBG1, STC2, PPP1R3C, KCNH2, FRAS1, PDX1, BMP5, CLVS2, EMX2, OR51E1, MRO, HOXD3, MUCL3, IL40, PWWP3B, SLC34A1, BBOX1, SCGN, PPP1R3A, CRIP2, RAB3IL1, FAM149A, C7, CCL16, DCHS2, HOXC9, KCNK3, CSMD2, GABRA2, MGP, ADGRF5, SPATA16, SLC30A8, ATP1B2, SEMA6D, SOX17, KCND3, MYL4, AK7, EPHA3, NRXN1, CACNA2D1, SAG, KIF1A, C1QTNF1, PTPN5, FBN1, CHST8, CRH, KRT13, CD207, GYPB, GPX8, CEACAM16, THSD7B, FLT4, SPARCL1, TMEM130, C4A, SERTAD4, LTBP2, SP9, RTL1, B4GALNT1, MME, WDR86, FGF10, KCNA2, STATH, TRIM49D2, RNF152, PDLIM3, CLCA1, TM4SF18, GFRA1, TJP1, CA1, S100A7, COL4A2, CIDEA, CDH6, FBN3, COL12A1, ADRA1D, CACNG4, RSPO1, EMILIN3, GABRA4, FBXO17, BCAN, WNT5A, LRFN2, ADAMTSL1, RNF182, PDE10A, ABCC9, GPR4, HOXD4, KRT4, PAPPA, CBY2, LHCGR, NMU, RAPGEF5, EPOR, CYSLTR2, CRIP1, RGL3, SLC13A5, ST8SIA3, KRT7, VEGFC, LGMN, NR0B1, GHR, PRKAA2, COL6A3, MEOX2, GRIK4, TMEM35A, DENND2A, PRSS3, PDCL2, SYT7, C2CD4B, RBMY1A1, PAGE5, SMOC1, ARHGEF15, WDR72, LRATD1, CALD1, NPY2R, SIX2, THY1, VWA2, EYA1, TNXB, DRC11, PKHD1L1, SIX1, CA12, TBX4, OSMR, CNTFR, FRZB, CLCA2, RHCG, KCNB1, IBSP, GYPA, MMRN2, PRICKLE2, PDGFRA, CPN2, COL16A1, NR2F1, MARK1, LAMA2, NTRK2, ST6GAL2, PAX2, HSPB8, TTLL6, ZIC1, CASR, OR52E8, EMCN, SLC5A12, HOXC12, PALM2AKAP2, SOX9, DCN, KRT19, YBX2, HBM, TMEM108, MMP13, AZGP1, TAC3, PLCXD3, SOFU1, PDE1A, SLC17A3, AQP5, L1TD1, CPS1, ABCA8, HID1, CP, GARIN4, TRPC6, RHAG, TBL1Y, NPAS3, GNG4, RHOXF2B, TMEM47, NXPE4, LRRC15, CPEB1, FAM163A, LMO1, AMOTL2, SH3GL3, SLC6A1, CDH10, SORBS2, PHLDB2, APOE, SPX, VPREB1, FABP4, TPPP3, SLIT2, RBP7, PCDH1, OPCML, KCNJ8, NFIB, MATN4, COL15A1, MAGEC1, EPYC, HBD, ONECUT1, ANTXR1, SLC7A3, PTPRQ, CDH7, COL6A5, HOXC11, CTAG1B, CELA2A, OSR1, FOXD1, EN2, DLX6, CMTM5, PLOD2, TLL1, HTRA1, EGFLAM, NCR2, COL1A1, TENM2, PRSS1, PCDH18, GRIK2, EDNRA, GAD1, IL33, LBP, SHISA7, GJA1, COL4A1, C1orf87, DCAF4L2, DAB1, DDR2, CCL18, HYAL4, COL3A1, PRELP, STC1, TPPP, FRMD6, ZFHX4, APOD, TNC, PCDH17, PSG1, GLI2, OR5AU1, PTCHD4, PGR, C14orf39, FMO3, CCL13, ZNF676, HEPACAM2, KCNJ4, TNFAIP6, WNK2, PDZRN4, DPYSL3, RELN, SPANXN3, NKAIN1, A2M, ROR1, CAPN13, CCDC60, SLC6A19, FNDC4, SLC22A3, NPR1, SYNDIG1, GRM4, CDO1, ADGRL4, CRHR2, EFEMP1, DNAJC5G, DCLK1, HLF, GPC4, ARHGAP42, EFNA2, SPMIP5, NXPE1, LHX9, CTNND2, PPFIA2, IL34, RPH3A, SNCAIP, IFIT1B, RSPO3, MGARP, PKLR, ITGA8, AADAC, ZNF423, MXRA5, IGF2, HTR1D, PLEKHH2, TAAR1, ACHE, CAMP, OR10Z1, FCN3, CNTNAP5, COL21A1, SOX6, SDC1, SEC14L4, PCDHA13, TMEM119, CCL8, TSPO2, MEIS3, PCGF2, CAMKV, TBX15, NTRK3, PCDH20, ABCG2, RNASE12, PCK1, CCL1, CR1L, SLIT3, GJB2, SAMD5, PBOV1, APLNR, LTF, KRT16, SLC35D3, DIPK2B, CYP27C1, REG1B, KIF5A, KEL, MRAP2, PNMA5, HMSD, SVEP1, EGFR, CHL1, MLXIPL, OLFM4, EYA2, PLEKHS1, NES, MAOB, GABRG2, COL5A3, C11orf87, FNDC1, RNF148, HTR2C, RNF150, SYNPO2, HOXD8, TKTL1, BCAR1, PTPRZ1, AQP1, DLX5, CD5L, ARHGAP28, ESRRG, RGS4, BPIFB1, CD300LG, NPY1R, CCBE1, PRRX2, MMP1, SYBU, ATP1B4, TCIM, ZIC2, DRD1, FZD4, C4BPA, CTNNA3, APOA4, JAM2, B4GALNT4, GP5, CXCL5, SYCP1, YPEL4, FOLR2, COL1A2, SMOC2, CTSE, FAM13C, SYCP2, GRIN2B, SHOX2, TNFSF11, STAB2, CNTN1, SERPINA5, JCHAIN, ARSI, SPIC, CTAG2, AKAP12, TBXT, CLXN, NALCN, CLDN22, POF1B, GRIN2A, ST8SIA2, KCNK10, HS3ST2, ACSS3, CAMK2N1, LRFN5, ACSM5, SEC14L3, GNG12, STMN2, ALDH1A3, PTN, MAGEA1, LDB2, DUSP26, TRARG1, FLRT2, ARSJ, EFHD1, XK, VCAM1, CELA2B, PI15, RIPPLY2, ALPL, HTR2A, CR2, CLSTN2, FOXF1, ANK2, CDH1, AGXT, GABRB3, FAM133A, SEMA3D, HMCN1, REN, SLCO2B1, CCDC80, CDH18, ADIPOQ, EGFL6, C1QTNF8, KLK7, SPTA1, ENPEP, LY6G6D, SHC2, CALHM5, GEM, HBE1, INHBB, CIMAP1C, PVALB, BGN, CCDC110, FBLIM1, TRPC3, SOX11, CCL15, OR10X1, CIBAR2, FREM1, PPBP, CPZ, ESM1, PCDHA11, CPXM2, LURAP1L, BIRC7, SHISAL1, MUC12, MATN3, FERMT2, NOVA2, TMEM100, APOB, TRIM10, PNLDC1, HMGCLL1, SLC4A1, HPSE2, RAMP2, MMP27, YAP1, PRDM14, TMEM26, VGLL3, FER1L6, AMPD1, PARVA, CFHR1, ADD2, GYPE, EFS, KLF1, SLC6A8, SLC30A10, MASP1, SCG2, NTN4, TENM4, ABCA4, EPHA7, NR2F2, MYO6, CSRNP3, NYAP2, PRG3, UGT2B7, RERG, WNK3, PLPP4, BEST3, TMEFF2, ADH1B, TRIM29, ZSCAN4, NLGN4X, NKX2-5, ART4, TDO2, GABRR1, CLIP3, LRRTM3, RPL3L, GABRG1, EYA4, FBXW10B, ERRFI1, GATA5, FREM2, BPIFB4, OPALIN, SLCO1C1, GALNT17, ZFPM2, SCNN1B, POU3F3, APOC1, ITIH5, ARSF, UBD, PLPP3, KCNT2, DGKB, LIPG, ANXA8L1, BHLHE22, ARGFX, SHISA9, NCKAP5, NOS1, PLPP2, LIMCH1, ACTG2, SERPINA3, ISLR, ACSL6, MC4R, PRKG1, GSX1, TRDN, CACNG8, CDK5R2, NOS2, CCM2L, BARX1, ESRP1, IGFL2, ADAMTS9, LY6H, CCL2, INSRR, HOXC5, TRIM40, FAM3B, NRG3, GPC3, CCL14, COL11A1, RHCE, RHBG, SPATA31C1, FMOD, MOXD1, DNAJC5B, FBXW10, PDGFRL, PSG4, SEL1L2, SIM1, CDK15, RIMS2, SELENBP1, GPR25, GIPC2, MYO16, CPLX1, SCN2A, ANK1, AQP2, CRTAC1, POU1F1, NEK10, PMP2, MT1H, IGFBP5, IQCJ, HIF3A, JSRP1, TRIM55, EPB41L4B, ATRNL1, TRHDE, STEAP2, MAS1L, CYP4X1, ATP1A2, CTTN, HEPH, IGFBP3, CXADR, ABCC8, ARHGEF37, TFF2, GPIHBP1, IL33R, C1S, CLEC4M, DLL3, CLCN4, RAMP3

Column: peerj-09-11820-s007.xlsx-cytokine_and_cytokine_receptors-Gene_symbol
Caption: Initially, we systematically analyzed a total of 261 cytokine and cytokine receptor genes (**Supplemental Data 1**)  261 cytokine and cytokine receptor genes.A total of 261 cytokine and cytokine receptor genes are listed  Click here for additional data file
Genes (259): TGFBI, IL7, IFNA21, TNFSF8, CCL27, CCL4L2, TIPE2, TGFB1, TNFAIP2, IL17C, CSF3, CCL16, CCR10, CXCL13, CCL1, TNFAIP8, IL3RA, IL3, ILK, IL2RA, IL31RA, CCL19, IL17RA, BMPR1B, BMP7, CXCR5, CCL15, CCL5, IL6ST, TGFBR3, TNFRSF9, IL18R1, IL17RE, IFNAR1, CCL11, CCR4, ILDR1, TNFAIP6, IFNL3, CCL24, BMP6, XCL1, TNFRSF25, BMP3, IL17D, CCL21, TNFSF13, IFNL1, TNFRSF4, IL22, IL2RG, TGFBRAP1, BMP2, BMP10, CCR6, IL34, ILDR2, CSF1R, IFNG, IFNA6, CXCL16, TNFRSF17, HACL2, IL38, IL27RA, IL16, IL36RN, CCL7, IL17B, IFNAR2, IFNA10, IFNLR1, IL32, TGFBR2, BMP2K, CCL3L3, IL36A, IFNA1, TNFAIP3, IFNK, CCR1, IL17RD, CX3CL1, TNFRSF11B, CCL26, IL18RAP, XCL2, IL15, ILKAP, IL21R, IL12B, IL2RB, IL12RB1, CCL3, CX3CR1, CSF2RB, BMP8A, IL17F, CCL4, IL25, IL17RC, NOCT, IL36B, IL15RA, TIPE1, IFNGR2, CCL22, TNFRSF10B, TNFRSF21, IL31, IL5, BMPER, CCL17, TGFB3, BMP5, IL22RA1, CCL3L1, IL4R, IL20RA, CXCL17, TNFRSF12A, CXCL1, TNFRSF10A, TNFRSF13B, IFNA2, CXCL8, IL7R, IFNA7, CCR5, CCR3, IL19, IL36R, IL23A, IFNL2, IFNA16, TGFB1I1, TNFSF13B, BMP8B, TGFBR1, BMP4, BMPR1A, IL18, IL9, IFNA14, CXCL11, IL1RN, TNFSF4, TIPE3, CSF1, CCR8, IFNA17, IL21, TNFSF10, CXCR2, IL1RAPL2, CSF3R, IL17RB, IL13, TNFSF9, IFNA13, TNFRSF19, IL20RB, CCL20, IL12A, TNFRSF10C, TNFSF15, IL24, IL10, CXCL9, TNFSF12, EPOR, IL6R, BMP15, IFNA8, IL2, CCR2, TNFRSF1A, IL33R, TNF, CXCR3, TGFB2, CXCR1, CXCR6, IL27, IL9R, CCL23, IL1R1, CXCL5, IL1B, TNFSF14, CCL13, IL12RB2, TNFRSF10D, TNFAIP1, CCR7, IL17REL, IFNW1, TNFRSF6B, IL10RA, IFNA4, IL10RB, IL4, CCL18, IL11, ILF3, IL26, IL37, CXCL12, CXCR4, TNFRSF11A, IL4I1, IL5RA, TNFSF11, IL36G, CSF2, IL1RAPL1, TNFRSF18, CCL2, IL20, IL33, EPO, CCL28, IFNB1, TNFSF18, TNFRSF13C, TNFRSF8, TGFA, TNFRSF1B, CXCL6, IL17A, CCL8, TNFSF12-TNFSF13, BMP1, IL1R2, CSF2RA, CXCL3, IL13RA2, CCR9, IFNE, IFNGR1, TNFRSF14, IFNA5, CXCL14, IL23R, CCL25, IL22RA2, IL11RA, CCRL2, ILF2, IL1A, CXCL10, IL1RAP, CCL14, BMPR2, TPO, CXCL2, IL6, IL18BP, IL13RA1
